Gene lists read by software from the paper's tables and supplementary files (Rummagene). Names were converted to human gene symbols, whatever the organism studied; row order is not kept.

Genes (1951): A2M, A4GALT, ABAT, ABCA1, ABCA3, ABCA4, ABCA5, ABCA7, ABCA9, ABCB1, ABCB4, ABCB6, ABCC2, ABCC4, ABCG1, ABCG2, ABHD12B, ABHD17C, ABLIM1, ABTB3, ACBD7, ACKR3, ACSS3, ACTA2, ACTC1, ACTN3, ACVR2B, ADA2, ADAM11, ADAM12, ADAM33, ADAMTS15, ADAMTS17, ADAMTS18, ADAMTS19, ADAMTS2, ADAMTS4, ADAMTS8, ADAMTS9, ADCY2, ADCY5, ADCY7, ADCY8, ADCYAP1R1, ADD2, ADGRA2, ADGRB1, ADGRB2, ADGRE5, ADGRG6, ADGRV1, ADM2, ADPRHL1, ADRA2A, ADSS1, AFAP1L1, AFF3, AGPAT3, AGTRAP, AHNAK, AHNAK2, AHRR, AIF1L, AIG1, AJAP1, AK4, AK7, AKAP1, ALCAM, ALDH1L2, ALDH4A1, ALDH5A1, ALDOC, ALK, ALPK3, ALPL, ALS2CL, ALX4, AMER2, AMOT, AMT, ANGPT1, ANGPT2, ANKLE1, ANKRD18A, ANKRD18B, ANKRD33B, ANKS1A, ANO2, ANOS1, ANPEP, ANXA11, AOPEP, AOX1, AP1M2, AP1S3, APCDD1, APELA, APLN, APLNR, APLP2, APOBEC3B, APOBEC3C, APOC1, APOE, APOL2, APOLD1, AQP1, ARC, ARFGEF3, ARHGAP10, ARHGAP18, ARHGAP20, ARHGAP22, ARHGAP23, ARHGAP24, ARHGAP26, ARHGAP27, ARHGAP4, ARHGAP42, ARHGAP45, ARHGAP8, ARHGEF16, ARHGEF19, ARHGEF26, ARHGEF28, ARHGEF35, ARHGEF37, ARHGEF39, ARHGEF4, ARHGEF5, ARHGEF6, ARID3B, ARID5B, ARL2, ARL4A, ARL4D, ART5, ASCL2, ASNS, ASPHD1, ASPNAT, ASRGL1, ASS1, ASTN1, ASXL3, ATCAY, ATF7IP2, ATOH8, ATP10A, ATP1A2, ATP1A3, ATP1B1, ATP1B2, ATP2A3, ATP8A1, ATP9A, ATRNL1, AUTS2, AXIN2, B3GALT1, B3GALT2, B3GALT5, B3GAT1, B3GAT2, B3GNT5, B3GNT7, B4GALNT3, BAALC, BACE2, BACH2, BAHCC1, BAIAP2L1, BAMBI, BARX2, BBC3, BBOF1, BBS9, BCAM, BCL2, BDH1, BDNF, BEND3, BEND4, BEND6, BEX1, BEX2, BFSP1, BGN, BHLHE40, BICC1, BICDL1, BLACAT1, BLVRB, BMAL2, BMP4, BMP5, BMP6, BMP7, BMPR1B, BNC1, BOC, BORCS7, BRINP1, BST2, C11orf87, C14orf132, C1QTNF7, C1orf115, C1orf226, C1orf94, C2CD2, C2CD4A, C2CD4C, C3orf18, C3orf52, C6orf132, C7, C9orf72, CA12, CA14, CA4, CABP1, CACNA1A, CACNA1B, CACNA1E, CACNA1I, CACNA2D2, CACNG7, CACNG8, CADM1, CADM2, CADM3, CADPS2, CALB1, CALN1, CAMKV, CAMSAP3, CAPG, CARD10, CARMIL2, CARMIL3, CARNMT1, CAV1, CAVIN3, CBR1, CBS, CBX8, CCDC146, CCDC160, CCDC169, CCDC177, CCDC24, CCDC3, CCDC30, CCDC33, CCDC69, CCDC74A, CCDC80, CCDC85A, CCDC85C, CCDC88C, CCDC92, CCL2, CCM2L, CCNE1, CCNE2, CCT6B, CD101, CD200, CD24, CD2AP, CD34, CD40, CD44, CD74, CD82, CD83, CD9, CD99L2, CDC14B, CDC42BPG, CDC42EP5, CDCA7L, CDCP1, CDH1, CDH10, CDH11, CDH13, CDH20, CDH23, CDH3, CDH4, CDH6, CDHR1, CDKN1C, CDON, CDS1, CDX1, CDX2, CDYL, CEBPB, CECR2, CELF5, CELSR1, CELSR2, CELSR3, CENPH, CEP126, CER1, CES3, CFAP263, CFAP298-TCP10L, CFAP44, CFAP91, CFAP92, CGN, CGNL1, CHAC1, CHCHD10, CHD9NB, CHEK2, CHGA, CHL1, CHRDL1, CHRM3, CHRNA3, CHRND, CHST7, CHST9, CIART, CILP2, CIMAP3, CKB, CKMT1A, CKMT1B, CLDN1, CLDN11, CLDN19, CLDN6, CLDN7, CLEC1A, CLIP4, CLMN, CLMP, CLSTN2, CLU, CLVS2, CLYBL, CNKSR1, CNKSR2, CNMD, CNN1, CNR1, CNRIP1, CNTFR, CNTN1, CNTNAP3, CNTNAP3B, CNTNAP4, COBL, COL12A1, COL14A1, COL16A1, COL18A1, COL2A1, COL3A1, COL4A6, COL5A2, COL6A3, COL8A1, COL9A1, COMTD1, COQ8A, CORO2A, CPEB2, CPED1, CPNE2, CPT1A, CRB2, CREB5, CRHR1, CRIP3, CRIPTO, CRIPTO3, CRYBG1, CRYBG2, CRYL1, CRYM, CSMD1, CSMD3, CSPG5, CSRNP1, CST3, CTH, CTHRC1, CTNNA2, CTNNBIP1, CTNND2, CTSC, CTSV, CTTNBP2, CX3CL1, CXADR, CXCL12, CYB5R2, CYBA, CYP1B1, CYP24A1, CYP26A1, CYP26B1, CYP2S1, CYSTM1, DACH1, DAPK2, DBNDD1, DBNDD2, DCAF17, DCC, DCLK1, DCLK2, DCN, DDIT4L, DDR1, DDR2, DDX25, DEMA1, DENND2C, DENND6B, DEPDC1B, DES, DGKK, DHRS11, DIAPH2, DKK1, DLC1, DLG1, DLGAP1, DLGAP3, DLL1, DLL3, DLX1, DLX2, DLX5, DLX6, DMD, DMKN, DMRT2, DMRTA1, DMTN, DNAAF11, DNAH11, DNAH9, DNAI3, DNAJC6, DNASE2, DNMT3B, DOC2B, DOCK10, DOCK3, DOCK9, DPF3, DPH6, DPP10, DPP4, DPP6, DPPA4, DPT, DPYD, DPYSL3, DPYSL5, DRC11, DSC3, DSEL, DSP, DTNA, DTWD2, DTX1, DTX3L, DUSP23, DUSP5, DYNC1I1, DZANK1, ECE2, ECEL1, EDA, EDAR, EDARADD, EDN3, EDNRA, EDNRB, EEF1A2, EFEMP1, EFHD1, EFNB2, EGFL6, EGFLAM, EGLN3, EGR1, EHBP1L1, EHD2, ELMO1, ELOVL2, EMB, EMID1, EMILIN1, EMILIN2, EML2, EML5, EN1, EN2, ENHO, ENO2, ENOX1, ENPP1, ENPP4, ENPP5, ENTREP2, EOMES, EPB41L4B, EPCAM, EPHA1, EPHA3, EPHA4, EPHA5, EPHB1, EPHB6, EPHX2, EPHX3, EPOR, EPPK1, EPS15, EPS8L2, ERAP1, ERBB2, ERVH48-1, ERVMER34-1, ESRP1, ESRP2, ESRRG, ETNK2, ETS1, EVA1A, EYA2, EYA4, F10, F11R, F2RL1, FABP5, FABP7, FADS3, FAM124A, FAM13B, FAM149A, FAM163A, FAM167A, FAM174B, FAM181B, FAM184A, FAM20C, FAM221A, FAM222A, FAM222B, FAM86B1, FAR2, FAT4, FBLN5, FBLN7, FBN1, FBXO27, FBXO41, FCHO1, FDXR, FERMT1, FEZ1, FEZF1, FGD5, FGF11, FGF13, FGF17, FGF19, FGF2, FGF4, FGF7, FGF8, FGF9, FGFBP3, FGFR2, FGFR3, FGFR4, FHDC1, FIGN, FIGNL2, FKBP11, FKBP4, FLI1, FLRT1, FLRT2, FLT1, FLVCR1, FLVCR2, FMN2, FMNL1, FNDC5, FOSL1, FOXA3, FOXC1, FOXD3, FOXI3, FOXL1, FRAS1, FRAT2, FREM1, FRMD5, FRMPD3, FRZB, FST, FSTL4, FUT1, FUT9, FXYD5, FZD1, FZD10, FZD5, FZD6, FZD7, FZD8, GABRA5, GABRB2, GABRB3, GABRE, GABRG3, GAD1, GAL, GAL3ST1, GAL3ST3, GALNT12, GALNT13, GALNT14, GALNT16, GALNT17, GALNT18, GALNT3, GALNT4, GALNT7, GAS1, GASK1B, GATM, GBX2, GCA, GCH1, GCNT1, GCNT2, GCNT4, GDF10, GDF11, GDNF, GDPD2, GDPD5, GEM, GFPT2, GFRA1, GGCT, GGT1, GHDC, GJA3, GKAP1, GLB1L2, GLB1L3, GLDC, GLI1, GLI3, GLIS3, GLMP, GLRB, GMDS, GNAO1, GNG4, GNG7, GPC3, GPLD1, GPM6A, GPM6B, GPR157, GPR160, GPR162, GPR176, GPR19, GPR37, GPR63, GPRC5B, GPRIN2, GRAMD1B, GREB1, GREB1L, GREM1, GRHL3, GRIA1, GRIA3, GRIK5, GRIN2A, GRIN3A, GRIP2, GRK3, GRK5, GRM3, GRM4, GRM8, GSTM3, GTF2IRD2B, GUCY1A1, GUCY1A2, GUCY1B1, GULP1, H1-0, H2BC12, H3C6, HACD2, HACL1, HAP1, HAPLN1, HAPLN3, HAPLN4, HAS3, HCN4, HDC, HDDC3, HECTD2, HELZ2, HERC5, HES4, HES7, HEY2, HEYL, HGSNAT, HHIP, HHIPL2, HHLA1, HIF3A, HK2, HLA-B, HLA-C, HLA-DOA, HLA-DQB1, HLA-DRB1, HMGA1, HMOX1, HNF1B, HOOK1, HOXA1, HOXA10, HOXA11, HOXA13, HOXA2, HOXA3, HOXA4, HOXA5, HOXA6, HOXA7, HOXA9, HOXB1, HOXB13, HOXB2, HOXB3, HOXB4, HOXB5, HOXB6, HOXB7, HOXB8, HOXB9, HOXC10, HOXC11, HOXC12, HOXC13, HOXC4, HOXC5, HOXC6, HOXC8, HOXC9, HOXD1, HOXD10, HOXD11, HOXD12, HOXD13, HOXD3, HOXD4, HOXD8, HOXD9, HPDL, HPS1, HPS3, HPSE2, HRC, HRH2, HRK, HS3ST2, HS3ST3A1, HS3ST3B1, HSD11B2, HSPA12A, HSPA2, HTATIP2, HTRA1, HTRA3, HVCN1, ICA1, ICA1L, ICAM1, ICOSLG, ID4, IDH1, IFI16, IFI44L, IFITM1, IFNLR1, IGDCC3, IGDCC4, IGF2, IGFBP3, IGFBP5, IGFBP7, IGFBPL1, IGFN1, IGSF1, IGSF21, IGSF9B, IKZF2, IL17D, IL1R1, IL1RAP, IL6ST, ILDR2, IMPA2, INHBA, INHBE, INPP4B, INPP5D, INPP5F, INSYN1, IQGAP2, IRS4, IRX2, ISLR, ISLR2, ISM1, ITGA11, ITGA2B, ITGA3, ITGA4, ITGA6, ITGA7, ITGA8, ITGA9, ITGB5, ITM2A, ITPKB, ITPR1, ITPR3, ITPRID2, ITPRIPL2, JADE1, JADE2, JAG1, JAG2, JAM2, JDP2, JPH3, JPH4, KANK1, KANK4, KAT2B, KATNB1, KAZALD1, KBTBD8, KCNB1, KCND1, KCND2, KCNG1, KCNH2, KCNH5, KCNK10, KCNK5, KCNK6, KCNMB1, KCNN1, KCNN2, KCNN3, KCNQ2, KCNS3, KCNT2, KCTD12, KCTD14, KERA, KHDC1, KHDRBS2, KHDRBS3, KHK, KIAA1671, KIF17, KIF1A, KIF21A, KIF21B, KIF26A, KIF26B, KIF5A, KIFAP3, KIRREL2, KIRREL3, KISS1R, KIZ, KLF10, KLF15, KLF5, KLF8, KLHDC7A, KLHDC9, KLHL14, KLHL29, KLHL3, KLHL4, KNDC1, KREMEN2, KRT18, KRT19, KRT8, KSR1, KYAT1, L1TD1, L3MBTL1, LACC1, LACTB2, LAMA4, LAMA5, LARGE2, LASP1NB, LCK, LCTL, LDAF1, LDB2, LEF1, LEMD1, LGALS3BP, LGALS8, LGALSL, LGR5, LHFPL2, LHFPL4, LHPP, LHX2, LIMCH1, LIN28A, LIN28B, LIPG, LIX1, LLGL2, LMO2, LMX1B, LNP1, LNPEP, LOC102724428, LOC102724560, LOX, LPAR1, LPAR3, LPCAT1, LPL, LRAT, LRATD1, LRFN1, LRIG1, LRIG3, LRMDA, LRP1B, LRP2, LRP8, LRRC10B, LRRC2, LRRC32, LRRC4, LRRC8B, LRRC9, LRRK1, LRRN2, LRRN4CL, LSAMP, LSR, LTBP1, LUM, LXN, LY6G6D, LY6G6F-LY6G6D, LYN, LYNX1, LYPD1, LYPD6B, LYPLAL1, LYST, MAB21L2, MACC1, MAF, MAFB, MAGI1, MAGI2, MAL2, MAML3, MAMLD1, MAN1A1, MAN1C1, MANSC1, MAP2K6, MAP3K21, MAP3K9, MAP7, MAPK10, MAPK15, MAPK4, MARK1, MARVELD2, MARVELD3, MATN2, MATN3, MB21D2, MBNL2, MBP, MCAM, MCC, MCF2L, MCRIP2, MDFIC, MDGA1, MECOM, MED12L, MEF2C, MEGF9, MEIOC, MEIS1, MEOX1, MESP2, MET, METTL8, MFAP3L, MFGE8, MGLL, MGMT, MGST1, MICAL2, MICB, MIF4GD, MITF, MIXL1, MLLT3, MMP17, MMP25, MN1, MOB3B, MOCOS, MOK, MOXD1, MPPED2, MPV17L, MROH1, MSGN1, MSI2, MSRA, MSRB3, MSX1, MSX2, MT1X, MTARC1, MTCL1, MUC3A, MUSTN1, MVP, MXI1, MYC, MYCL, MYH14, MYH15, MYO16, MYO1F, MYO3B, MYO5B, MYO5C, MYO6, MYOCD, MYOF, MYOM2, MYZAP, N4BP3, NAALAD2, NACC2, NAIP, NALF2, NANOG, NANOGP8, NANOS1, NAP1L2, NAP1L5, NAV1, NBPF10, NCALD, NCAM1, NCAN, NCKAP5, NCR3LG1, NDP, NEBL, NECAB2, NECTIN1, NEDD4L, NEFL, NEFM, NEK8, NELL2, NETO1, NETO2, NEU3, NEUROG2, NEXMIF, NFASC, NFE2L3, NFIA, NFIB, NHERF1, NID1, NIPAL1, NKAIN1, NKAIN2, NKD2, NKX1-2, NKX3-1, NLGN1, NLGN3, NLRP2, NME5, NMNAT2, NMRAL1, NMRK2, NMU, NNT, NOG, NOS1, NOS1AP, NOTUM, NPR3, NPTX2, NPTXR, NPY1R, NQO2, NR0B1, NR1H3, NR2F1, NR2F2, NR5A2, NR6A1, NRARP, NRCAM, NRG1, NRG2, NRGN, NRXN2, NRXN3, NSUN7, NTM, NTN1, NTNG2, NTRK2, NTS, NUAK1, NUAK2, NUDT7, NUP210, NXPH2, NXPH3, NXPH4, OAF, OCIAD2, OCLN, ODC1, OGDHL, OLFM1, OLFM2, OLFM3, OLFML1, OLFML2A, OLFML3, OMA1, OPLAH, OSR1, OTULINL, OTX2, P2RY1, PABIR2, PAG1, PAIP2B, PALD1, PALLD, PALM2AKAP2, PAMR1, PAPPA, PAQR8, PARD3B, PARD6B, PARM1, PARP8, PARVB, PAWR, PAX2, PAX3, PAX5, PBX3, PCDH11X, PCDH17, PCDH18, PCDH19, PCDH7, PCDH9, PCDHA10, PCED1B, PCK2, PCLO, PCOLCE2, PCSK2, PCSK5, PCSK6, PCYT1B, PDE10A, PDE11A, PDE3A, PDE4A, PDE4B, PDE4D, PDE7B, PDGFA, PDGFC, PDGFD, PDGFRA, PDIK1L, PDK1, PDPN, PDX1, PDYN, PELI2, PFKP, PGCKA1, PGF, PGM1, PHACTR3, PHC1, PHLDA1, PHLPP1, PHYHD1, PHYHIP, PHYHIPL, PIERCE1, PIF1, PIK3AP1, PIK3CB, PIK3CD, PIM2, PIP4P2, PIP5K1B, PIPOX, PITPNM3, PKDCC, PKNOX2, PKP2, PLAAT3, PLAC1, PLAGL1, PLAU, PLBD1, PLCE1, PLCG2, PLCH1, PLCL2, PLCXD1, PLD5, PLEKHA2, PLEKHA5, PLEKHA6, PLEKHA7, PLEKHB1, PLEKHG1, PLEKHG5, PLEKHG6, PLEKHH1, PLEKHH2, PLP1, PLPP2, PLPP7, PLS1, PLSCR1, PLXNA4, PMP22, PNMA2, PNPLA4, PNPO, POC1B-GALNT4, PODXL, POLR3G, PON2, POSTN, POU3F1, POU3F2, POU6F2, PPARGC1B, PPFIA4, PPFIBP2, PPL, PPM1J, PPP1R13L, PPP1R16B, PPP1R1A, PPP1R26, PPP1R3B, PPP1R3C, PPP2R2B, PPP2R2C, PPP3CA, PPP4R4, PRAC1, PRAC2, PRDM14, PRDM16, PRDM5, PRELP, PREX1, PREX2, PRICKLE1, PRICKLE3, PRIMA1, PRKAA2, PRKAR1B, PRKAR2B, PRKCB, PRKG1, PRMT8, PROB1, PROCR, PRODH, PROM1, PROS1, PROSER2, PROX1, PRR36, PRRT2, PRSS12, PRSS16, PRSS56, PRSS8, PRTG, PRUNE2, PSMG4, PTCH1, PTCHD4, PTER, PTGES3L, PTGES3L-AARSD1, PTGR2, PTGS1, PTH1R, PTK2B, PTP4A3, PTPMT1, PTPN14, PTPN5, PTPN6, PTPRB, PTPRD, PTPRO, PTPRR, PTPRZ1, PYGO1, RAB11FIP4, RAB20, RAB29, RAB32, RAB36, RAB38, RAB39B, RAB3B, RAB3C, RAB3IP, RAB9B, RAI1, RALGPS1, RALGPS2, RAP1GAP, RAP1GAP2, RASGEF1A, RASGEF1B, RASGRF2, RASGRP1, RASL12, RASSF2, RASSF5, RBFOX1, RBFOX3, RBM47, RBP1, RBPMS, RBPMS2, RCAN3, REC8, REEP1, REEP6, RELB, RELL1, RELN, RENBP, RET, REV3L, RFTN2, RFX4, RGMA, RGS17, RGS4, RGS5, RGS9, RHBDF2, RHBDL3, RHOB, RHOJ, RHOU, RHPN1, RIC3, RIDA, RIMBP2, RIMS2, RIMS4, RIPOR2, RIPPLY2, RMI2, RND2, RNF125, RNF150, RNF152, RNF175, RNFT2, ROBO1, ROR1, RORB, RPA3, RPE65, RPL22L1, RPP25, RPRM, RPS6KA6, RPS6KL1, RRAS, RSPO3, RSPO4, RTN4R, RTN4RL1, RTN4RL2, RUBCNL, RUMY1, RUMY2, RUMY3, RUMY4, RUNDC3B, RUNX2, RYR1, RYR2, RYR3, S100A10, S100A4, S1PR1, S1PR5, SACK1F, SACK1G, SACK1H, SALL1, SALL2, SALL3, SALL4, SAMD15, SAMD4A, SAMD5, SAT1, SATB1, SCAMP5, SCG3, SCG5, SCHIP1, SCN4A, SCN5A, SCNN1A, SCRG1, SCUBE2, SCUBE3, SDC4, SEC14L6, SEL1L3, SELENBP1, SEMA3A, SEMA3D, SEMA3F, SEMA3G, SEMA4D, SEMA4F, SEMA5A, SEMA5B, SEMA6B, SEMA6D, SEPTIN4, SERINC5, SERPINB1, SERPINB9, SERPINE1, SERPINI1, SERTAD4, SETBP1, SETD6, SETD7, SEZ6L, SFRP1, SFRP2, SGCD, SGMS2, SH2B3, SH2D5, SH3GL2, SH3RF3, SH3TC2, SHANK2, SHD, SHISA2, SHISAL1, SHROOM4, SIGIRR, SIK1, SINHCAF, SIX4, SKAP2, SKIL, SLAIN1, SLC12A8, SLC13A3, SLC15A3, SLC16A10, SLC16A3, SLC16A4, SLC16A5, SLC16A7, SLC18A1, SLC18A2, SLC19A3, SLC1A1, SLC1A2, SLC1A3, SLC1A5, SLC1A6, SLC24A2, SLC25A21, SLC27A5, SLC29A1, SLC29A2, SLC29A3, SLC2A1, SLC2A12, SLC2A4, SLC30A4, SLC33A2, SLC35F2, SLC35F3, SLC37A1, SLC38A4, SLC38A5, SLC39A10, SLC39A14, SLC3A2, SLC40A1, SLC43A1, SLC43A3, SLC44A1, SLC44A5, SLC45A4, SLC47A1, SLC4A11, SLC6A15, SLC7A11, SLC7A14, SLC7A3, SLC7A5, SLC8A2, SLC8B1, SLC9A7, SLCO1A2, SLCO3A1, SLCO4A1, SLCO4C1, SLFN13, SLIT2, SLIT3, SLITRK4, SLITRK5, SLITRK6, SMAD3, SMAD9, SMAGP, SMIM3, SMIM32, SMOC1, SMPD3, SMPDL3B, SMS, SMYD2, SNAI1, SNAI2, SNAP25, SNX22, SOBP, SORBS2, SORCS1, SORCS3, SORL1, SOSTDC1, SOX10, SOX13, SOX2, SOX21, SOX3, SOX5, SOX6, SOX9, SP6, SP8, SP9, SPACA6, SPAG6, SPARC, SPARCL1, SPATS2L, SPEF2, SPINT1, SPINT2, SPOCK3, SPON1, SPP1, SPTB, SPTLC3, SPTSSB, SRCIN1, SRPX2, SSBP2, SSC4D, SSH3, ST14, ST3GAL6, ST6GAL2, ST6GALNAC5, ST8SIA1, ST8SIA2, ST8SIA3, ST8SIA4, ST8SIA6, STAC, STAC2, STARD8, STAT6, STC2, STEAP2, STEAP3, STIMATE-MUSTN1, STK32C, STON2, STOX1, STRA6, STUM, STX3, STXBP2, SULF1, SULF2, SULT1A3, SULT1C2, SULT1C4, SVEP1, SVIL, SYCE1L, SYN1, SYNGR3, SYNPO2, SYNPR, SYT1, SYT10, SYT14, SYT16, SYT17, SYT2, SYT3, SYT6, SYT7, SYT9, SYTL1, SYTL2, TAF4B, TAFA5, TAGLN, TAGLN3, TANC1, TAP1, TAP2, TARBP1, TBC1D2, TBC1D4, TBC1D8B, TBX15, TBX2, TBX3, TBX6, TBXT, TC2N, TCEA3, TCEAL2, TCEAL7, TCERG1L, TCF15, TCIRG1, TCTN1, TCTN2, TDO2, TDRKH, TDRP, TEAD4, TEK, TENM4, TENT5A, TENT5B, TENT5C, TERF1, TERT, TESC, TESK2, TESMIN, TET1, TFAP2A, TFAP2B, TFAP2C, TFB1M, TGFA, TGFB1, TGFB1I1, TGFB2, TGFBI, THBS1, THBS2, THBS3, THBS4, THEMIS2, THUMPD2, THY1, TIMCC, TIMP3, TIMP4, TJP2, TLCD1, TLCD3B, TLL2, TLR4, TM7SF2, TMBIM1, TMCC3, TMEFF2, TMEM109, TMEM117, TMEM119, TMEM121, TMEM132A, TMEM132B, TMEM132C, TMEM132D, TMEM150C, TMEM170B, TMEM178A, TMEM178B, TMEM200A, TMEM204, TMEM255A, TMEM35B, TMEM74B, TMEM88, TMEM92, TNC, TNFAIP2, TNFRSF10A, TNFRSF10C, TNFRSF11A, TNFRSF13C, TNFRSF19, TNFRSF25, TNFRSF8, TNIK, TNNT1, TNRC18, TNXB, TOM1L1, TOM1L2, TOX3, TP53I11, TP73, TPD52, TPD52L1, TPM1, TPPP3, TPST2, TRABD2A, TRABD2B, TRAF3IP2, TRAF5, TRANK1, TRERF1, TRIB1, TRIB3, TRIL, TRIM14, TRIM22, TRIM6, TRIM71, TRIML2, TRMT9B, TRNP1, TRPC4, TRPM3, TSHZ1, TSHZ2, TSPAN18, TSPAN33, TSPAN7, TSPOAP1, TSTD1, TTC29, TTC3, TTC39B, TTC9, TTF2, TTLL11, TTYH1, TUBA4A, TUBB2A, TUBB2B, TUBB4A, TUNAR, TWIST1, TWIST2, TYRP1, UGCG, UGT3A2, UGT8, UNC13A, UNC5D, UNC93B1, UNG, UPP1, URAD, USP2, USP44, USP51, UST, VAMP8, VASH2, VAT1, VAT1L, VCAM1, VEGFA, VEGFD, VENTX, VGF, VGLL3, VLDLR, VPS9D1, VRTN, VSIG10, VSIG10L, VSNL1, VWA1, VWA2, VWA5A, VWDE, WARS1, WASF3, WDTC1, WFDC2, WFIKKN1, WHRN, WIPF3, WLS, WNT11, WNT2B, WNT3A, WNT4, WNT5A, WNT8A, WSCD1, WSCD2, XKR4, XKR7, YBX2, ZAP70, ZBTB16, ZBTB46, ZBTB8B, ZC3H12A, ZC3H12B, ZC3HAV1, ZDHHC12, ZDHHC15, ZDHHC22, ZDHHC23, ZEB1, ZEB2, ZFHX3, ZFHX4, ZFP42, ZFPM2, ZFR2, ZIC1, ZIC3, ZIC4, ZMAT4, ZNF101, ZNF121, ZNF154, ZNF219, ZNF25, ZNF334, ZNF385C, ZNF442, ZNF483, ZNF503, ZNF525, ZNF544, ZNF551, ZNF585B, ZNF587B, ZNF600, ZNF619, ZNF620, ZNF671, ZNF681, ZNF703, ZNF747, ZNF804A, ZNF831, ZNF836, ZNF844, ZNF850, ZNF90, ZNRF2, ZSCAN10
Column: mmc4.xlsx-group_4-gene_id

Genes (1941): A2M, A4GALT, ABAT, ABCA1, ABCA3, ABCA4, ABCA5, ABCA7, ABCA9, ABCB1, ABCB4, ABCB6, ABCC2, ABCC4, ABCG1, ABCG2, ABHD12B, ABHD17C, ABLIM1, ABTB3, ACBD7, ACKR3, ACSS3, ACTA2, ACTC1, ACTN3, ACVR2B, ADA2, ADAM11, ADAM12, ADAM33, ADAMTS15, ADAMTS17, ADAMTS18, ADAMTS19, ADAMTS2, ADAMTS4, ADAMTS8, ADAMTS9, ADCY2, ADCY5, ADCY7, ADCY8, ADCYAP1R1, ADD2, ADGRA2, ADGRB1, ADGRB2, ADGRE5, ADGRG6, ADGRV1, ADM2, ADPRHL1, ADRA2A, ADSS1, AFAP1L1, AFF3, AGPAT3, AGTRAP, AHNAK, AHNAK2, AHRR, AIF1L, AIG1, AJAP1, AK4, AK7, AKAP1, ALCAM, ALDH1L2, ALDH4A1, ALDH5A1, ALDOC, ALK, ALPK3, ALPL, ALS2CL, ALX4, AMER2, AMOT, AMT, ANGPT1, ANGPT2, ANKLE1, ANKRD18A, ANKRD18B, ANKRD33B, ANKS1A, ANO2, ANOS1, ANPEP, ANXA11, AOPEP, AOX1, AP1M2, AP1S3, APCDD1, APELA, APLN, APLNR, APLP2, APOBEC3B, APOBEC3C, APOC1, APOE, APOL2, APOLD1, AQP1, ARC, ARFGEF3, ARHGAP10, ARHGAP18, ARHGAP20, ARHGAP22, ARHGAP23, ARHGAP24, ARHGAP26, ARHGAP27, ARHGAP4, ARHGAP42, ARHGAP45, ARHGAP8, ARHGEF16, ARHGEF19, ARHGEF26, ARHGEF28, ARHGEF35, ARHGEF37, ARHGEF39, ARHGEF4, ARHGEF5, ARHGEF6, ARID3B, ARID5B, ARL4A, ARL4D, ART5, ASCL2, ASNS, ASPHD1, ASPNAT, ASRGL1, ASS1, ASTN1, ASXL3, ATCAY, ATF7IP2, ATOH8, ATP10A, ATP1A2, ATP1A3, ATP1B1, ATP1B2, ATP2A3, ATP8A1, ATP9A, ATRNL1, AUTS2, AXIN2, B3GALT1, B3GALT2, B3GALT5, B3GAT1, B3GAT2, B3GNT5, B3GNT7, B4GALNT3, BAALC, BACE2, BACH2, BAHCC1, BAIAP2L1, BAMBI, BARX2, BBC3, BBOF1, BBS9, BCAM, BCL2, BDH1, BDNF, BEND3, BEND4, BEND6, BEX1, BEX2, BFSP1, BGN, BHLHE40, BICC1, BICDL1, BLACAT1, BLVRB, BMAL2, BMP4, BMP5, BMP6, BMP7, BMPR1B, BNC1, BOC, BORCS7, BRINP1, BST2, C11orf87, C14orf132, C1QTNF7, C1orf115, C1orf226, C1orf94, C2CD2, C2CD4A, C2CD4C, C3orf18, C3orf52, C6orf132, C7, C9orf72, CA12, CA14, CA4, CABP1, CACNA1A, CACNA1B, CACNA1E, CACNA1I, CACNA2D2, CACNG7, CACNG8, CADM1, CADM2, CADM3, CADPS2, CALB1, CALN1, CAMKV, CAMSAP3, CAPG, CARD10, CARMIL2, CARMIL3, CARNMT1, CAV1, CAVIN3, CBR1, CBS, CBX8, CCDC146, CCDC160, CCDC169, CCDC177, CCDC24, CCDC3, CCDC30, CCDC33, CCDC69, CCDC74A, CCDC80, CCDC85A, CCDC85C, CCDC88C, CCDC92, CCL2, CCM2L, CCNE1, CCNE2, CCT6B, CD101, CD200, CD24, CD2AP, CD34, CD40, CD44, CD74, CD82, CD83, CD9, CD99L2, CDC14B, CDC42BPG, CDC42EP5, CDCA7L, CDCP1, CDH1, CDH10, CDH11, CDH13, CDH20, CDH23, CDH3, CDH4, CDH6, CDHR1, CDKN1C, CDON, CDS1, CDX1, CDX2, CDYL, CEBPB, CECR2, CELF5, CELSR1, CELSR2, CELSR3, CENPH, CEP126, CER1, CES3, CFAP263, CFAP44, CFAP91, CFAP92, CGN, CGNL1, CHAC1, CHCHD10, CHEK2, CHGA, CHL1, CHRDL1, CHRM3, CHRNA3, CHRND, CHST7, CHST9, CIART, CILP2, CIMAP3, CKB, CKMT1A, CKMT1B, CLDN1, CLDN11, CLDN19, CLDN6, CLDN7, CLEC1A, CLIP4, CLMN, CLMP, CLSTN2, CLU, CLVS2, CLYBL, CNKSR1, CNKSR2, CNMD, CNN1, CNR1, CNRIP1, CNTFR, CNTN1, CNTNAP3, CNTNAP3B, CNTNAP4, COBL, COL12A1, COL14A1, COL16A1, COL18A1, COL2A1, COL3A1, COL4A6, COL5A2, COL6A3, COL8A1, COL9A1, COMTD1, COQ8A, CORO2A, CPEB2, CPED1, CPNE2, CPT1A, CRB2, CREB5, CRHR1, CRIP3, CRIPTO, CRIPTO3, CRYBG2, CRYL1, CRYM, CSMD1, CSMD3, CSPG5, CSRNP1, CST3, CTH, CTHRC1, CTNNA2, CTNNBIP1, CTNND2, CTSC, CTSV, CTTNBP2, CX3CL1, CXADR, CXCL12, CYB5R2, CYBA, CYP1B1, CYP24A1, CYP26A1, CYP26B1, CYP2S1, CYSTM1, DACH1, DAPK2, DBNDD1, DBNDD2, DCAF17, DCC, DCLK1, DCLK2, DCN, DDIT4L, DDR1, DDR2, DDX25, DEMA1, DENND2C, DENND6B, DEPDC1B, DES, DGKK, DHRS11, DIAPH2, DLC1, DLG1, DLGAP1, DLGAP3, DLL1, DLL3, DLX1, DLX2, DLX5, DLX6, DMD, DMKN, DMRT2, DMRTA1, DMTN, DNAAF11, DNAH11, DNAH9, DNAI3, DNAJC6, DNASE2, DNMT3B, DOC2B, DOCK10, DOCK3, DOCK9, DPF3, DPH6, DPP10, DPP4, DPP6, DPPA4, DPT, DPYD, DPYSL3, DPYSL5, DRC11, DSC3, DSEL, DSP, DTNA, DTWD2, DTX1, DTX3L, DUSP23, DUSP5, DYNC1I1, DZANK1, ECE2, ECEL1, EDA, EDAR, EDARADD, EDN3, EDNRA, EDNRB, EEF1A2, EFEMP1, EFHD1, EFNB2, EGFL6, EGFLAM, EGLN3, EGR1, EHBP1L1, EHD2, ELMO1, ELOVL2, EMB, EMID1, EMILIN1, EMILIN2, EML2, EML5, EN1, EN2, ENHO, ENO2, ENOX1, ENPP1, ENPP4, ENPP5, ENTREP2, EOMES, EPB41L4B, EPCAM, EPHA1, EPHA3, EPHA4, EPHA5, EPHB1, EPHB6, EPHX2, EPHX3, EPOR, EPPK1, EPS15, EPS8L2, ERAP1, ERBB2, ERVH48-1, ERVMER34-1, ESRP1, ESRP2, ESRRG, ETNK2, ETS1, EVA1A, EYA2, EYA4, F10, F11R, F2RL1, FABP5, FABP7, FADS3, FAM124A, FAM13B, FAM149A, FAM163A, FAM167A, FAM174B, FAM181B, FAM184A, FAM20C, FAM221A, FAM222A, FAM222B, FAM86B1, FAR2, FAT4, FBLN5, FBLN7, FBN1, FBXO27, FBXO41, FCHO1, FDXR, FERMT1, FEZ1, FEZF1, FGD5, FGF11, FGF13, FGF17, FGF19, FGF2, FGF4, FGF7, FGF8, FGF9, FGFBP3, FGFR2, FGFR3, FGFR4, FHDC1, FIGN, FIGNL2, FKBP11, FKBP4, FLI1, FLRT1, FLRT2, FLT1, FLVCR1, FLVCR2, FMN2, FMNL1, FNDC5, FOSL1, FOXA3, FOXC1, FOXD3, FOXI3, FOXL1, FRAS1, FRAT2, FREM1, FRMD5, FRMPD3, FRZB, FST, FSTL4, FUT1, FUT9, FXYD5, FZD1, FZD10, FZD5, FZD6, FZD7, FZD8, GABRA5, GABRB2, GABRB3, GABRE, GABRG3, GAD1, GAL, GAL3ST1, GAL3ST3, GALNT12, GALNT13, GALNT14, GALNT16, GALNT17, GALNT18, GALNT3, GALNT4, GALNT7, GAS1, GASK1B, GATM, GBX2, GCA, GCH1, GCNT1, GCNT2, GCNT4, GDF10, GDF11, GDNF, GDPD2, GDPD5, GEM, GFPT2, GFRA1, GGCT, GGT1, GHDC, GJA3, GKAP1, GLB1L2, GLB1L3, GLDC, GLI1, GLI3, GLIS3, GLMP, GLRB, GMDS, GNAO1, GNG4, GNG7, GPC3, GPLD1, GPM6A, GPM6B, GPR157, GPR160, GPR162, GPR176, GPR19, GPR37, GPR63, GPRC5B, GPRIN2, GRAMD1B, GREB1, GREB1L, GREM1, GRHL3, GRIA1, GRIA3, GRIK5, GRIN2A, GRIN3A, GRIP2, GRK3, GRK5, GRM3, GRM4, GRM8, GSTM3, GTF2IRD2B, GUCY1A1, GUCY1A2, GUCY1B1, GULP1, H1-0, H2AC18, H2BC12, H3C6, HACD2, HACL1, HAP1, HAPLN1, HAPLN3, HAPLN4, HAS3, HCN4, HDC, HDDC3, HECTD2, HELZ2, HERC5, HES4, HES7, HEY2, HEYL, HGSNAT, HHIP, HHIPL2, HHLA1, HIF3A, HK2, HLA-B, HLA-C, HLA-DOA, HLA-DQB1, HLA-DRB1, HMGA1, HMOX1, HNF1B, HOOK1, HOXA1, HOXA10, HOXA11, HOXA13, HOXA2, HOXA3, HOXA4, HOXA5, HOXA6, HOXA7, HOXA9, HOXB1, HOXB13, HOXB2, HOXB3, HOXB4, HOXB5, HOXB6, HOXB7, HOXB8, HOXB9, HOXC10, HOXC11, HOXC12, HOXC13, HOXC4, HOXC5, HOXC6, HOXC8, HOXC9, HOXD1, HOXD10, HOXD11, HOXD12, HOXD13, HOXD3, HOXD4, HOXD8, HOXD9, HPDL, HPS1, HPS3, HPSE2, HRC, HRH2, HRK, HS3ST2, HS3ST3A1, HS3ST3B1, HSD11B2, HSPA12A, HSPA2, HTATIP2, HTRA1, HTRA3, HVCN1, ICA1, ICA1L, ICAM1, ICOSLG, ID4, IDH1, IFI16, IFI44L, IFITM1, IFNLR1, IGDCC3, IGDCC4, IGF2, IGFBP3, IGFBP5, IGFBP7, IGFBPL1, IGFN1, IGSF1, IGSF21, IGSF9B, IKZF2, IL17D, IL1R1, IL1RAP, IL6ST, ILDR2, IMPA2, INHBA, INHBE, INPP4B, INPP5D, INPP5F, INSYN1, IQGAP2, IRS4, IRX2, ISLR, ISLR2, ISM1, ITGA11, ITGA2B, ITGA3, ITGA4, ITGA6, ITGA7, ITGA8, ITGA9, ITGB5, ITM2A, ITPKB, ITPR1, ITPR3, ITPRID2, ITPRIPL2, JADE1, JADE2, JAG1, JAG2, JAM2, JDP2, JPH3, JPH4, KANK1, KANK4, KAT2B, KATNB1, KAZALD1, KBTBD8, KCNB1, KCND1, KCND2, KCNG1, KCNH2, KCNH5, KCNK10, KCNK5, KCNK6, KCNMB1, KCNN1, KCNN2, KCNN3, KCNQ2, KCNS3, KCNT2, KCTD12, KCTD14, KERA, KHDC1, KHDRBS2, KHDRBS3, KHK, KIAA1671, KIF17, KIF1A, KIF21A, KIF21B, KIF26A, KIF26B, KIF5A, KIFAP3, KIRREL2, KIRREL3, KISS1R, KIZ, KLF10, KLF15, KLF5, KLF8, KLHDC7A, KLHDC9, KLHL14, KLHL29, KLHL3, KLHL4, KNDC1, KREMEN2, KRT18, KRT19, KRT8, KSR1, KYAT1, L1TD1, L3MBTL1, LACC1, LACTB2, LAMA4, LAMA5, LARGE2, LASP1NB, LCK, LCTL, LDAF1, LDB2, LEF1, LEMD1, LGALS3BP, LGALS8, LGALSL, LGR5, LHFPL2, LHFPL4, LHPP, LHX2, LIMCH1, LIN28A, LIN28B, LIPG, LIX1, LLGL2, LMO2, LMX1B, LNP1, LNPEP, LOX, LPAR1, LPAR3, LPCAT1, LPL, LRAT, LRATD1, LRFN1, LRIG1, LRIG3, LRMDA, LRP1B, LRP2, LRP8, LRRC10B, LRRC2, LRRC32, LRRC4, LRRC8B, LRRC9, LRRK1, LRRN2, LRRN4CL, LSAMP, LSR, LTBP1, LUM, LXN, LY6G6D, LYN, LYNX1, LYPD1, LYPD6B, LYPLAL1, LYST, MAB21L2, MACC1, MAF, MAFB, MAGI1, MAGI2, MAL2, MAML3, MAMLD1, MAN1A1, MAN1C1, MANSC1, MAP2K6, MAP3K9, MAP7, MAPK10, MAPK15, MAPK4, MARK1, MARVELD2, MARVELD3, MATN2, MATN3, MB21D2, MBNL2, MBP, MCAM, MCC, MCF2L, MCRIP2, MDFIC, MDGA1, MECOM, MED12L, MEF2C, MEGF9, MEIOC, MEIS1, MEOX1, MESP2, MET, METTL8, MFAP3L, MFGE8, MGLL, MGMT, MGST1, MICAL2, MICB, MIF4GD, MITF, MIXL1, MLLT3, MMP17, MMP25, MN1, MOB3B, MOCOS, MOK, MOXD1, MPPED2, MPV17L, MROH1, MSGN1, MSI2, MSRA, MSRB3, MSX1, MSX2, MT1X, MTCL1, MUC3A, MUSTN1, MVP, MXI1, MYC, MYCL, MYH14, MYH15, MYO16, MYO1F, MYO3B, MYO5B, MYO5C, MYO6, MYOCD, MYOF, MYOM2, MYZAP, N4BP3, NAALAD2, NACC2, NAIP, NALF2, NANOG, NANOGP8, NANOS1, NAP1L2, NAP1L5, NAV1, NBPF10, NCALD, NCAM1, NCAN, NCKAP5, NCOR2, NCR3LG1, NDP, NEBL, NECAB2, NECTIN1, NEDD4L, NEFL, NEFM, NEK8, NELL2, NETO1, NETO2, NEU3, NEUROG2, NEXMIF, NFASC, NFE2L3, NFIA, NFIB, NHERF1, NID1, NIPAL1, NKAIN1, NKAIN2, NKAIN3, NKD2, NKX1-2, NKX3-1, NLGN1, NLGN3, NLRP2, NME5, NMNAT2, NMRAL1, NMRK2, NMU, NNT, NOG, NOS1, NOS1AP, NOTUM, NPTX2, NPTXR, NPY1R, NQO2, NR0B1, NR1H3, NR2F1, NR2F2, NR5A2, NR6A1, NRARP, NRCAM, NRG1, NRG2, NRGN, NRXN2, NRXN3, NSUN7, NTM, NTN1, NTNG2, NTRK2, NTS, NUAK1, NUAK2, NUDT7, NUP210, NXPH2, NXPH3, NXPH4, OAF, OCIAD2, OCLN, ODC1, OGDHL, OLFM1, OLFM2, OLFM3, OLFML1, OLFML2A, OLFML3, OMA1, OPLAH, OR8S1, OSR1, OTULINL, OTX2, P2RY1, PABIR2, PAG1, PAIP2B, PALD1, PALLD, PALM2AKAP2, PAMR1, PAPPA, PAQR8, PARD3B, PARD6B, PARM1, PARP8, PARVB, PAWR, PAX2, PAX3, PAX5, PBX3, PCDH11X, PCDH17, PCDH18, PCDH19, PCDH7, PCDH9, PCDHA10, PCED1B, PCK2, PCLO, PCOLCE2, PCSK2, PCSK5, PCSK6, PCYT1B, PDE10A, PDE11A, PDE3A, PDE4A, PDE4B, PDE4D, PDE7B, PDGFA, PDGFC, PDGFD, PDGFRA, PDIK1L, PDK1, PDPN, PDX1, PDYN, PELI2, PFKP, PGCKA1, PGF, PGM1, PHACTR3, PHC1, PHLDA1, PHLPP1, PHYHD1, PHYHIP, PHYHIPL, PIERCE1, PIF1, PIK3AP1, PIK3CB, PIK3CD, PIM2, PIP4P2, PIP5K1B, PIPOX, PITPNM3, PKDCC, PKNOX2, PKP2, PLAAT3, PLAC1, PLAGL1, PLAU, PLBD1, PLCE1, PLCG2, PLCH1, PLCL2, PLCXD1, PLD5, PLEKHA2, PLEKHA5, PLEKHA6, PLEKHA7, PLEKHB1, PLEKHG1, PLEKHG5, PLEKHG6, PLEKHH1, PLEKHH2, PLP1, PLPP2, PLPP7, PLS1, PLSCR1, PLXNA4, PMP22, PNMA2, PNPLA4, PNPO, POC1B-GALNT4, PODXL, POLR3G, PON2, POSTN, POU3F1, POU3F2, POU6F2, PPARGC1B, PPFIA4, PPFIBP2, PPL, PPM1J, PPP1R13L, PPP1R16B, PPP1R1A, PPP1R26, PPP1R3B, PPP1R3C, PPP2R2B, PPP2R2C, PPP3CA, PPP4R4, PRAC1, PRAC2, PRDM14, PRDM16, PRDM5, PRELP, PREX1, PREX2, PRICKLE1, PRICKLE3, PRIMA1, PRKAA2, PRKAR1B, PRKAR2B, PRKCB, PRKG1, PRMT8, PROB1, PROCR, PROM1, PROS1, PROSER2, PROX1, PRR36, PRRT2, PRSS12, PRSS16, PRSS56, PRSS8, PRTG, PRUNE2, PSMG4, PTCH1, PTCHD4, PTER, PTGES3L, PTGES3L-AARSD1, PTGR2, PTGS1, PTH1R, PTK2B, PTP4A3, PTPMT1, PTPN14, PTPN5, PTPN6, PTPRB, PTPRD, PTPRO, PTPRR, PTPRZ1, PYGO1, RAB11FIP4, RAB20, RAB29, RAB32, RAB36, RAB38, RAB39B, RAB3B, RAB3C, RAB3IP, RAB9B, RAI1, RALGPS1, RALGPS2, RAP1GAP, RAP1GAP2, RASGEF1A, RASGEF1B, RASGRF2, RASGRP1, RASL12, RASSF2, RASSF5, RBFOX1, RBFOX3, RBM47, RBP1, RBPMS, RBPMS2, RCAN3, REC8, REEP1, REEP6, RELB, RELL1, RELN, RENBP, RET, REV3L, RFTN2, RFX4, RGMA, RGS17, RGS4, RGS5, RGS9, RHBDF2, RHBDL3, RHOB, RHOJ, RHOU, RHPN1, RIC3, RIDA, RIMBP2, RIMS2, RIMS4, RIPOR2, RIPPLY2, RMI2, RND2, RNF125, RNF150, RNF152, RNF175, RNFT2, ROBO1, ROR1, RORB, RPA3, RPE65, RPL22L1, RPP25, RPRM, RPS6KA6, RPS6KL1, RRAS, RSPO3, RSPO4, RTN4R, RTN4RL1, RTN4RL2, RUBCNL, RUMY1, RUMY2, RUMY3, RUMY4, RUNDC3B, RUNX2, RYR1, RYR2, RYR3, S100A10, S100A4, S1PR1, S1PR5, SACK1F, SACK1G, SACK1H, SALL1, SALL2, SALL3, SALL4, SAMD15, SAMD4A, SAMD5, SAT1, SATB1, SCAMP5, SCG3, SCG5, SCHIP1, SCN4A, SCN5A, SCNN1A, SCRG1, SCUBE2, SCUBE3, SDC4, SEC14L6, SEL1L3, SELENBP1, SEMA3A, SEMA3D, SEMA3F, SEMA3G, SEMA4D, SEMA4F, SEMA5A, SEMA5B, SEMA6B, SEMA6D, SERINC5, SERPINB1, SERPINB9, SERPINE1, SERPINI1, SERTAD4, SETBP1, SETD6, SETD7, SEZ6L, SFRP1, SFRP2, SGCD, SGMS2, SH2B3, SH2D5, SH3GL2, SH3RF3, SH3TC2, SHANK2, SHD, SHISA2, SHISAL1, SHROOM4, SIGIRR, SIK1, SINHCAF, SIX4, SKAP2, SKIL, SLAIN1, SLC12A8, SLC13A3, SLC15A3, SLC16A10, SLC16A3, SLC16A4, SLC16A5, SLC16A7, SLC18A1, SLC18A2, SLC19A3, SLC1A1, SLC1A2, SLC1A3, SLC1A5, SLC1A6, SLC24A2, SLC25A21, SLC27A5, SLC29A1, SLC29A2, SLC29A3, SLC2A1, SLC2A12, SLC2A4, SLC30A4, SLC33A2, SLC35F2, SLC35F3, SLC37A1, SLC38A4, SLC38A5, SLC39A10, SLC39A14, SLC3A2, SLC40A1, SLC43A1, SLC43A3, SLC44A1, SLC44A5, SLC45A4, SLC47A1, SLC4A11, SLC6A15, SLC7A11, SLC7A14, SLC7A3, SLC7A5, SLC8A2, SLC8B1, SLC9A7, SLCO1A2, SLCO3A1, SLCO4A1, SLCO4C1, SLFN13, SLIT2, SLIT3, SLITRK4, SLITRK5, SLITRK6, SMAD3, SMAD9, SMAGP, SMIM3, SMOC1, SMPD3, SMPDL3B, SMS, SMYD2, SNAI1, SNAI2, SNAP25, SNX22, SOBP, SORBS2, SORCS1, SORCS3, SORL1, SOSTDC1, SOX10, SOX13, SOX2, SOX21, SOX3, SOX5, SOX6, SOX9, SP6, SP8, SP9, SPACA6, SPAG6, SPARC, SPARCL1, SPATS2L, SPEF2, SPINT1, SPINT2, SPOCK3, SPON1, SPP1, SPTB, SPTLC3, SPTSSB, SRCIN1, SRPX2, SSBP2, SSC4D, SSH3, ST14, ST3GAL6, ST6GAL2, ST6GALNAC5, ST8SIA1, ST8SIA2, ST8SIA3, ST8SIA4, ST8SIA6, STAC, STAC2, STARD8, STAT6, STC2, STEAP2, STEAP3, STIMATE-MUSTN1, STK32C, STON2, STOX1, STRA6, STUM, STX3, STXBP2, SULF1, SULF2, SULT1A3, SULT1C2, SULT1C4, SVEP1, SVIL, SYCE1L, SYN1, SYNGR3, SYNPO2, SYNPR, SYT1, SYT10, SYT14, SYT16, SYT17, SYT2, SYT3, SYT6, SYT7, SYT9, SYTL1, SYTL2, TAF4B, TAFA5, TAGLN, TAGLN3, TANC1, TAP1, TAP2, TARBP1, TBC1D2, TBC1D4, TBC1D8B, TBX15, TBX2, TBX3, TBX6, TBXT, TC2N, TCEA3, TCEAL2, TCEAL7, TCERG1L, TCF15, TCIRG1, TCTN1, TCTN2, TDO2, TDRKH, TDRP, TEAD4, TEK, TENM4, TENT5A, TENT5B, TENT5C, TERF1, TERT, TESC, TESK2, TESMIN, TET1, TFAP2A, TFAP2B, TFAP2C, TFB1M, TGFA, TGFB1, TGFB1I1, TGFB2, TGFBI, THBS1, THBS2, THBS3, THBS4, THEMIS2, THUMPD2, THY1, TIMCC, TIMP3, TIMP4, TJP2, TLCD1, TLCD3B, TLL2, TLR4, TM7SF2, TMBIM1, TMCC3, TMEFF2, TMEM109, TMEM117, TMEM119, TMEM121, TMEM132A, TMEM132B, TMEM132C, TMEM132D, TMEM150C, TMEM170B, TMEM178A, TMEM178B, TMEM200A, TMEM204, TMEM255A, TMEM35B, TMEM74B, TMEM88, TMEM92, TNC, TNFAIP2, TNFRSF10A, TNFRSF10C, TNFRSF11A, TNFRSF13C, TNFRSF19, TNFRSF25, TNFRSF8, TNIK, TNNT1, TNRC18, TNXB, TOM1L1, TOM1L2, TOX3, TP53I11, TP73, TPD52, TPD52L1, TPM1, TPPP3, TPST2, TRABD2A, TRABD2B, TRAF3IP2, TRAF5, TRANK1, TRERF1, TRIB1, TRIB3, TRIL, TRIM14, TRIM22, TRIM6, TRIM71, TRIML2, TRMT9B, TRNP1, TRPC4, TRPM3, TSHZ1, TSHZ2, TSPAN18, TSPAN33, TSPAN7, TSPOAP1, TSTD1, TTC29, TTC3, TTC39B, TTC9, TTF2, TTLL11, TTYH1, TUBA4A, TUBB2A, TUBB2B, TUBB4A, TUNAR, TWIST1, TWIST2, TYRP1, UGCG, UGT3A2, UGT8, UNC13A, UNC5D, UNC93B1, UNG, UPP1, URAD, USP2, USP44, USP51, UST, VAMP8, VASH2, VAT1, VAT1L, VCAM1, VEGFA, VEGFD, VENTX, VGF, VGLL3, VLDLR, VPS9D1, VRTN, VSIG10, VSIG10L, VSNL1, VWA1, VWA2, VWA5A, VWDE, WARS1, WASF3, WDTC1, WFDC2, WFIKKN1, WHRN, WIPF3, WLS, WNT11, WNT2B, WNT3A, WNT4, WNT5A, WNT8A, WSCD1, WSCD2, XKR4, XKR7, YBX2, ZAP70, ZBTB16, ZBTB46, ZBTB8B, ZC3H12A, ZC3H12B, ZC3HAV1, ZDHHC12, ZDHHC15, ZDHHC22, ZDHHC23, ZEB1, ZEB2, ZFHX3, ZFHX4, ZFP42, ZFPM2, ZFR2, ZIC1, ZIC3, ZIC4, ZMAT4, ZNF101, ZNF121, ZNF154, ZNF219, ZNF25, ZNF334, ZNF385C, ZNF442, ZNF483, ZNF503, ZNF525, ZNF544, ZNF551, ZNF585B, ZNF587B, ZNF600, ZNF619, ZNF620, ZNF671, ZNF681, ZNF703, ZNF747, ZNF804A, ZNF831, ZNF836, ZNF844, ZNF850, ZNF90, ZNRF2, ZSCAN10
Column: mmc4.xlsx-group_4-gene_name

Paper: PMC9023813 (part 5 of 8)
